Source: Rummagene, which extracts columns of genes from supplementary tables. Genes are given as human symbols even where the study used another organism, and not in the table's order.

Genes (23): LIG1, CDC26, TYMS, CDC7, POLA1, MPPE1, CDC34, POT1, EIF4E, POLD1, MCF2, CDC20, CDC23, FBXW7, CDC16, CDK1, DTYMK, PLK1, GPI, PKM, CETN3, CDC6, CDC27
Column: 4307.nxml--Human_gene_name_s_and_BLASTP_E-value_s

Paper: PMC4666127
